Gene lists read by software from the paper's tables and supplementary files (Rummagene). Names were converted to human gene symbols, whatever the organism studied; row order is not kept.

Genes (16): PTPRC, IL3RA, ANPEP, CLEC12A, CD19, FUT4, CD38, CSPG4, CD99, KIT, TFRC, CD33, NCAM1, CD7, CD34, CD14
Column: cancers-14-00898.nxml--Antigen
Caption: full listing of timepoints of therapy present in the data set see Table A2. **Table A3**  Detailed clinical and biological characteristics of patients present in the data set usedKMT2A-MLLT1CBFA2T3-GLIS2DDX3X-MLLT10NKMLLT3NUP98-KDM5AMLLT4

Genes (6): AFDN, MLLT3, MLLT1, KDM5A, MLLT10, GLIS2
Column: cancers-14-00898.nxml--Genetics

Paper: PMC8870142
